Paper: PMC11343007
Gene lists read by software from the paper's tables and supplementary files (Rummagene). Names were converted to human gene symbols, whatever the organism studied; row order is not kept.

Column: tvst-13-8-30.nxml-Table_4-Gene_Symbol
Genes (11): MYOC, EFEMP1, COL18A1, CHRDL1, LTBP2, CLU, ENO2, HTRA1, ITM2B, PPT1, OPTC

Column: tvst-13-8-30_s001.xlsx-Protein_Results-Unnamed_9
Genes (541): C3, KRT4, HSPD1, PCOLCE, PTPRG, SPON1, ACTC1, TUBB2B, COMP, GGH, AHNAK, CRYBA4, FGA, APLP1, SPOCK2, PNP, PRDX6, CSTA, EIF4A1, PRG4, KRT6B, FBLN1, S100A8, F9, CAPN1, H2BC18, CFHR1, MDH1, UBB, KRT13, MST1, CKB, CTSL, PLA2G15, HSPA8, LDHB, PEBP1, SAA4, GALNT10, HBB, HPRT1, SFN, LRP2, NTM, QSOX1, GPNMB, EEF1A1, RS1, SH3BGRL, IDH1, CAT, NELL2, PTPRS, ITIH2, DAG1, QPCT, FRZB, VASN, PKM, LCP1, MANBA, KRT72, SLC25A5, ANK1, SHBG, CTBS, HEXA, LMAN2, OAF, GDI2, IL6ST, AZGP1, HSPG2, PAM, F10, CRYGC, NQO1, UBA1, PRDX5, SERPINF1, PROC, ATP1A2, HPX, HTRA1, PPIC, ANXA2, SERPINC1, FSTL4, ST13, GPI, B3GALNT1, SCG2, CPB2, PRSS1, YWHAG, HLA-G, NEO1, CFD, FBP1, C1R, SERPING1, TIMP1, PRDX2, CPS1, ALAD, CTSF, SERPINF2, C8B, FGFBP2, TUBB2A, YWHAE, PGD, NUCB1, CA1, ACTN4, ACP2, APOH, HSPA1A, ITIH3, PPIB, CA3, FLG2, FBN1, VCP, FN1, ORM2, GDI1, F5, SERPINB3, MFAP4, APOA2, HSPA6, APP, CRYBB2, CTSZ, KRT8, LGALS1, FSTL1, UCHL1, SAA1, CLU, NRXN2, CALR, HBG1, SCUBE1, APOD, DSC3, CPXM2, C1QC, NRCAM, VCAN, SERPINA6, PAPPA2, ATP5F1A, IDS, COL6A3, APOA4, CHL1, WDR1, APOC1, KLKB1, H1-3, PPIA, PPT1, ATP6AP1, ALDOB, HNRNPA2B1, KRT10, KRT3, HRNR, CRYGS, NRXN3, GSTP1, VGF, APOE, AGT, GM2A, LDHAL6B, YWHAZ, IGFBP4, A1BG, DPP7, CNTN1, NEGR1, CPAMD8, GSN, HNRNPK, TKT, ATP1A3, CFI, VTN, LRG1, SERPINA4, TIMP2, SELENOP, CHRDL1, GNAT1, SPTB, TPM4, HRG, ISLR, SERPINI1, CLSTN3, SEMA3F, SERPINA10, BLVRB, AHCY, SPTA1, LCN1, KRT9, RPS27A, GC, ACTBL2, CTSA, HPR, CDH6, PEBP4, EZR, ITIH4, A2M, CLEC3B, CHI3L1, CPN2, RPS20, SPARCL1, GSDMA, HBA2, SCG3, NPEPPS, LAMP2, FGG, KRT1, TPP1, KRT16, FAM3C, ALDOC, CSTB, KERA, HSPA1B, CST6, CFB, CRP, EIF5A, GOLIM4, ALDH1A1, ARSB, KRT6A, B4GAT1, VWA1, SERPINA7, PDIA6, C1RL, SEZ6, C8A, MYH9, H1-2, CDHR1, MMP2, SPOCK1, H2BC10, ENO2, ATP5F1B, MAN2B2, PSMA7, ATP6AP2, SOD3, LCN2, HSP90AB1, SEZ6L2, DSG1, C9, TALDO1, CRYAA, LRIT1, CAND1, ERAP1, ENO3, UBA52, GAA, LYZ, YWHAH, CLTC, GOT1, PFN1, SERPINA3, APOC3, RARRES2, RIDA, H4C16, PTGDS, BASP1, H2BC9, FTH1, C4B_2, FSTL5, LGALS3BP, ANXA1, SERPINB1, PLD3, LTBP2, FUCA1, HSP90B1, LUM, MINPP1, GAPDH, H1-4, P4HB, CUTA, CRYBA1, PROCR, KRT78, IGFALS, MYOC, ACTB, PRSS2, F12, RPS3, DSP, TUBA4B, HEXB, KRT71, KRT80, PIP, H2BC13, ASAH1, DSC1, TF, RARRES1, HP, HSP90AA1, SAG, EEF1G, PGLYRP2, SLC3A2, SEMA7A, APOC2, CBR1, CNDP1, C2, NAGLU, CFL1, KRT84, COL18A1, CDH2, DSC2, CA2, PGM1, CD14, KNG1, GOLM1, MFGE8, PLG, ANXA5, FCGBP, OGN, SLC2A1, NFASC, RELN, S100A9, AKR1A1, CST3, PRELP, FSCN1, GPLD1, HBD, B2M, ITIH1, CPE, PSAP, AHSG, KRT17, TPI1, SDF4, SEMA3B, CLUL1, SERPINA5, APLP2, CRYBB1, IGFBP6, C8G, CTSD, TGFBI, COL9A2, PLXDC2, H2BC5, PLTP, F2, EEF2, ALDOA, APOB, ENPP2, DCN, CP, ATRN, H2BC12, FLNA, LTF, EMILIN1, PON1, KRT5, H2BC12L, HSPA5, LDHA, APCS, ATP1A1, DNASE2, SELENBP1, PTPRZ1, GRIA4, KRT19, NCAM1, RAB10, ANGPTL7, WIF1, CADM2, EFEMP1, KRT25, RBP4, ITIH5, ABI3BP, CLSTN1, CTSB, C4A, CALB2, AMBP, PRKCSH, SERPINA1, SERPINB12, SCUBE2, RAN, PGAM1, NEU1, CFH, CLN5, PYGB, MGAT5, NLGN1, GAS6, PLOD1, HSPA13, CRTAC1, ECM1, YWHAQ, CHGB, IGFBP7, PROS1, CPQ, NME2, COL1A2, EPPK1, PGK1, APOM, TUBA1A, DPYSL2, PAPLN, TMEM132A, LBP, TNR, H2BC15, COL6A1, RNASET2, FTL, TUBB, SERPINE2, ALDH3A1, AMY2A, PCSK1N, EEF1A2, SLC4A1, ACTG1, SERPINE3, ITM2B, ALB, H2BC14, AKR1B1, CLSTN2, CNDP2, SEMA4B, CALB1, PSME1, TTR, HBG2, DKK3, SPARC, GPX3, SPP1, SORCS1, SERPIND1, ORM1, MEGF8, SERPINB6, KRT77, ENO1, CRYGD, B4GALT1, YWHAB, ANG, IGFBP2, C6, CASP14, MAN1A1, JUP, GALNT2, SLITRK2, RBP3, GNS, C5, ADH7, CFL2, BTD, LGALS3, APOA1, VIM, MGAT1, MB, OMD, CHGA, C7, THBS4, OPTC, PLXNB2, SIAE, AGRN, GSTM3, AK1, FGB, C1S, PLBD2, KRT14, RPS9, C1QB, AFM, NID2, KRT2, FUCA2, PYGL, NAGA, PRDX1, TGM3, HSPB1, UBC

Column: tvst-13-8-30_s002.xlsx-Sheet0-2000-2023_QIAGEN_All_rights_reserved; tvst-13-8-30_s002.xlsx-Sheet0-Unnamed_2
Genes (35): OAF, MGAT1, RARRES2, PPT1, MYOC, COL1A2, PLXNB2, ATP6AP1, DKK3, CLU, SPON1, APLP1, CKB, DSG1, EMILIN1, PRELP, LRIT1, ITM2B, B4GALT1, EFEMP1, CTSF, SPOCK2, MGAT5, IGFBP2, PCSK1N, HTRA1, FRZB, SELENOP, CHRDL1, FSTL4, VGF, OPTC, LTBP2, COL18A1, ENO2

Column: tvst-13-8-30_s003.xlsx-Protein_Results-Unnamed_9
Genes (640): PRKCSH, SERPINA1, SMPD1, AHCY, F10, PAM, KRT78, CADM1, TMEM132A, CRYAA, HGFAC, ADA2, COL22A1, VASN, KRT7, ITIH2, H2BC12L, LRG1, CLU, NRXN3, FGB, MYH13, MMRN2, EEF1A1, CTBS, CNTNAP2, KRT74, LTA4H, CSTB, APOD, PROC, FSCN1, H2BC13, MAN2B2, HEXB, PROZ, CSPG4, UBA1, APOB, THBS1, PDIA6, F5, RAB5B, H2AC6, CDC42, MYH1, HP, UBC, RPN2, CD44, TFRC, CRYBB1, ACTN4, MST1, PROCR, AEBP1, CRTAC1, POSTN, PKM, C2, MDH2, B4GAT1, PLD3, VDAC2, TPM1, SOD2, CDHR1, TNR, GPLD1, TLN1, HBG1, CFD, OLFM2, LUM, TF, H2AC14, ALDOA, F9, MYH11, EFEMP1, ATP6AP1, F2, RTBDN, AMY2B, RBP1, IGFBP7, PRDX1, KRT14, YBX1, COL2A1, LSAMP, CD14, B3GALNT1, RBP3, APOC3, CAP1, H2BC5, ACTC1, FCGBP, PTPRZ1, HYOU1, NEU1, CA1, CYCS, PGD, IGLL1, CHI3L1, KLKB1, WIF1, VCAN, FRZB, YWHAB, CHRDL1, ENO2, H1-3, SEZ6L2, PPT1, COL1A2, MYH7B, EIF5A, KRT17, MYH6, NAGLU, FGA, YWHAH, CLUL1, SLC3A2, SERPINA3, APOC1, HMGCS2, SEMA3A, RARRES2, PTGDS, GANAB, EEF2, MGAT1, FSTL5, WFIKKN2, PYGM, MAN2A2, PZP, CDH13, RAB5A, C1QC, AGRN, LMAN1, HRG, ORM1, HLA-A, SLC2A1, JCHAIN, VCAM1, LAMP2, H2AC17, NRXN1, LMAN2, CPQ, ALDOB, LGALS3BP, SERPINA5, DES, SEMA6D, ORM2, AZGP1, TPI1, HSP90B1, ANXA1, IGFBP2, ADIPOQ, FTH1, C1S, LMNA, LCAT, GLUD2, CHGA, CPE, IMPG1, GAPDH, FETUB, FCN3, CPAMD8, PRELP, CFH, YWHAZ, VIM, SCG3, SAA4, LBP, LDHB, IL1RAP, ASAH1, TPM4, FLG2, RBP4, APOM, GAS6, ENO1, IGFBP6, P4HB, ATRN, SERPING1, FAM3C, HSPA9, C1QTNF3, SNED1, CDH5, LTBP2, GLA, SIAE, NEO1, XYLT1, ACP2, MYH8, SPOCK1, DAG1, H1-2, CRYBB2, CLTC, UBA52, PAPPA2, NTNG1, H2BC14, ASPH, LAMC1, GOT1, PRDX2, COL3A1, C1R, KRT19, AMY1B, KRT15, LCN2, CLSTN3, KRT3, ACTB, EXTL2, AMY2A, LDHA, KRT16, SEMA4B, KRT27, H2AC8, TNXB, RAB5C, IDS, LRP2, CA2, AHNAK, PLBD2, OMG, MAN1A1, CRYBA4, PLXDC2, ANGPTL7, H2BC10, C7, FSTL4, MYOC, TNC, ECM1, QPCT, CFL1, HNRNPA3, PEBP1, NEGR1, SPP1, ARF1, HNRNPK, TIMP1, CFHR1, CLEC3B, AHSG, LAMB2, SPTB, SEMA7A, C9, CLSTN1, LCP1, CKB, AKR1A1, APOF, SPOCK2, CAT, VGF, DSC2, MYL6, MDH1, ST6GALNAC5, SEMA3B, CHIT1, PRG4, PPIA, FUCA1, BCAN, GPI, IGLL5, SLC4A1, KRT6A, CRYAB, CPB2, KRT5, MASP2, PAPLN, PGAM1, PPIB, CNDP1, CST3, PFN1, CDH6, RNASE1, F13A1, DKK3, COTL1, THBS4, SFRP2, PDIA3, MYL11, HSP90AA1, FN1, TUBA1A, C1QB, CPS1, MYH4, SERPINA10, RPSA2, ANXA5, A1BG, ITIH4, APMAP, SAG, CTSB, ITIH1, KRT9, MYH9, CKM, HBA2, ATP2A1, ARSB, CAPG, PSAP, CANX, SERPINF1, ITIH3, RPS18, LYVE1, HTRA1, FAM20C, UBB, LTF, CNTN1, SERPINA7, APOH, FBLN1, APOL1, ALDH2, GFAP, TREM2, QSOX1, LYZ, H2AX, CPN2, C8G, ACTA1, ALB, AMY1A, H2AC12, ANXA2, C5, SOD3, DPP7, CDH2, APLP2, PYGB, APCS, MYH7, GM2A, FSTL1, B4GALT1, FTL, GNS, CALR, SERPINF2, SELENBP1, ALDH1A1, PTPRF, MEGF8, SDF4, IGFBP5, PCSK2, C4B_2, H1-4, GOLM1, GC, KNG1, FGG, ATP1A1, VDAC1, HSPA13, C8B, TUBA4A, GOLIM4, NCAN, BCHE, GOT2, H2AC19, C4A, PCSK1N, APOA2, PTPRS, BHMT, CTSA, APP, NME1, AMY1C, CTSD, VTN, HEXA, FUCA2, SBSN, H2AC1, SPON1, COMP, BMP7, LRIT1, HPX, KRT72, MSTN, BTD, ENPP2, MFGE8, MCAM, RPS27A, MANBA, CORO1A, YWHAQ, NCAM1, VWF, CD163, TYMP, F12, ATP5F1B, NELL2, KRT1, PPIC, PCOLCE, PTPRG, H2AC7, RACK1, MMP2, POTEF, GPX3, ACTBL2, SELENOP, APOE, TRH, C8A, ARF3, HS6ST1, ST6GALNAC2, EPDR1, NRP1, DSG1, HLA-G, H2AC20, ARHGDIA, GALNT2, H2BC12, ALDOC, LCN1, SCG2, SLC25A6, PYGL, PRCP, ACTG1, PEBP4, PLG, CLIC1, MAT1A, SLC25A5, KRT2, FGFBP2, GSN, GSTP1, CD248, ALDH6A1, SPTA1, CHL1, SERPINE3, CPVL, MYL1, HBB, COL6A3, KRT6C, H2BC15, H2AJ, COL9A2, SEZ6, AXL, SERPINI1, ISLR, CLSTN2, KRT4, MAN2A1, AFM, GAA, PROS1, HSPB1, KRT10, CFI, CRYBA1, RNASET2, ACO2, CADM4, HAPLN3, MYH2, PGK1, H2BC18, SHBG, C3, MSN, PRSS56, CFL2, H4C16, CP, SLITRK2, SPARCL1, HNRNPA2B1, C6, CFB, ERAP1, CTSZ, HSPG2, H2AC25, OLFM1, OGN, NID1, IMPG2, LRP1, NUCB1, PRSS35, FMOD, ITIH5, MAN1C1, NPTX1, FBN1, KRT8, APOA1, CTSF, APOA4, COLEC12, COL18A1, MARCKS, AGT, VCP, RS1, ATP6AP2, GLUD1, HBD, CHGB, GRIA4, APOC2, RELN, APLP1, GGH, HSPA5, ENO3, CRYGS, CTSL, PLTP, TTR, S100A4, NFASC, IL6ST, HABP2, PRDX6, RPSA, KRT73, TPM2, YWHAG, GDI2, COL6A1, CSF1R, SERPINC1, HSP90AB1, IDH1, SAA1, PGLYRP2, CADM2, TGFBI, TIMP2, PON1, HSPA8, TUBA4B, PON3, SERPIND1, TPP1, COL1A1, PLOD1, GBA1, SPARC, LOC102723407, SERPINA4, PLXNB2, CST6, TUBB, GALNT10, CPN1, DSP, GNAI2, ATP5F1A, SERPINA6, HSPD1, PI16, A2M, AMBP, TKT, LEFTY2, S100A9, MINPP1, SORT1, C4BPA, ABI3BP, CLN5, FLNA, CRP, HPR, ASS1, NRXN2, OAF, OPTC, SEMA3F, NRCAM, C1RL, IGFALS, H2AC21, SORCS1, GPNMB, SERPINE1, MGAT5, H2BC9

Column: tvst-13-8-30_s004.xlsx-Sheet1-Unnamed_1
Genes (435): LUM, H2BC12L, QSOX1, PTPRZ1, APOD, HNRNPA2B1, CHI3L1, DAG1, ASAH1, DSG1, THBS4, SPTB, LRP2, SPTA1, AGT, KRT16, SAA4, PTPRG, NEU1, HBD, SORCS1, ACTC1, CFD, AHCY, MST1, HBA2, H2BC14, SDF4, GOLIM4, CTBS, SLC2A1, S100A9, TGFBI, LAMP2, IGFBP6, IDS, CDH6, SERPINA1, B4GALT1, PON1, C9, PTGDS, FUCA2, TUBA4B, HSPG2, CLSTN3, LDHB, KRT17, H2BC15, GAA, EIF5A, CA1, H2BC18, KRT8, FSTL1, HSP90AA1, CFH, HEXB, NUCB1, H1-3, CPQ, MGAT1, NRCAM, SERPINA5, A2M, ANXA1, AHNAK, CST6, FGG, APOC2, TMEM132A, RBP3, CHRDL1, NRXN3, CALR, TIMP2, VCAN, PRG4, EFEMP1, APOC3, COL1A2, OGN, PCSK1N, AMY2A, IL6ST, A1BG, CFI, MEGF8, HPX, YWHAZ, ANXA2, F9, ITIH3, CNTN1, C8B, SPP1, SLC4A1, PROC, LTF, MAN1A1, PROS1, ATP5F1B, NELL2, COL9A2, CRYBA1, SLITRK2, KRT10, ACTB, DKK3, CLN5, SELENBP1, SEMA3F, H1-2, KRT4, MINPP1, CTSB, H2BC9, TPI1, FBLN1, ANGPTL7, ALDOA, HSP90B1, MMP2, TNR, VCP, PLOD1, CTSF, RPS27A, WIF1, GPI, HEXA, HP, H2BC10, PYGL, PYGB, CPS1, HTRA1, GAPDH, TKT, TPM4, GNS, SERPINI1, KRT3, GPNMB, HBB, PGAM1, CFB, HSPD1, FGB, LCN1, ABI3BP, APLP2, UBC, FGA, IDH1, SPARCL1, APP, NAGLU, PGD, TTR, LRG1, SEMA3B, AMBP, PAPPA2, AFM, C3, NFASC, MFGE8, P4HB, GGH, COMP, SERPINC1, MYOC, VASN, CRYBA4, MYH9, ITIH1, FAM3C, CRYBB1, B3GALNT1, LDHA, KRT5, PDIA6, HPR, TF, CP, PRDX2, SPON1, ATP1A1, CDH2, LYZ, FLG2, C4B_2, YWHAG, C1QB, SERPINA6, GSTP1, FSTL5, LCN2, PPIB, MAN2B2, PLG, YWHAH, SPOCK1, RNASET2, CPE, ALDH1A1, HSPA13, SHBG, RS1, C1R, CLEC3B, KRT14, KRT2, C8G, APOM, FCGBP, ECM1, HLA-G, UBB, LGALS3BP, FLNA, F5, APLP1, SERPINF1, ITIH5, TPP1, CHL1, TIMP1, CHGA, SCG2, CNDP1, APOC1, PAM, H2BC13, PEBP4, ACP2, IGFBP2, AHSG, SERPINE3, LRIT1, CADM2, GALNT2, CSTB, SERPING1, PLXNB2, PROCR, LTBP2, IGFALS, CRP, H2BC5, SEMA4B, NEO1, LCP1, CLU, SEZ6, F2, SOD3, ATRN, TUBA1A, HRG, C1S, APOE, CPAMD8, PLD3, CLSTN2, ENO1, H1-4, YWHAQ, KRT1, PPT1, SERPINA10, PPIC, PAPLN, PPIA, ALDOC, SPARC, CTSD, KLKB1, C5, PKM, EEF2, GDI2, CST3, CRYBB2, UBA52, OPTC, ATP5F1A, FRZB, ALDOB, VGF, FBN1, SLC25A5, GOT1, H4C16, APOH, SERPINA3, ENO3, SELENOP, GALNT10, NRXN2, KRT72, PFN1, LBP, DPP7, PRELP, CAT, CRTAC1, KNG1, SLC3A2, C1QC, PSAP, COL6A1, ACTN4, GM2A, APOB, C1RL, SERPINA4, GAS6, CLSTN1, ERAP1, ORM1, COL6A3, CTSA, HNRNPK, YWHAB, NEGR1, VIM, CPB2, FTL, ALB, EEF1A1, PLTP, ANXA5, ATP6AP2, GRIA4, MDH1, NCAM1, KRT6A, ENPP2, APCS, PRKCSH, FSCN1, FSTL4, PTPRS, PGK1, ACTG1, CHGB, CDHR1, CA2, TUBB, SCG3, GC, PGLYRP2, CRYAA, AZGP1, CLUL1, AGRN, HSPA5, GPX3, CTSZ, PRDX6, ITIH2, RELN, CD14, C4A, MANBA, C8A, CLTC, FGFBP2, KRT78, COL18A1, OAF, CFL2, C7, HSPA8, PCOLCE, SIAE, CKB, RARRES2, SPOCK2, RBP4, SEMA7A, SEZ6L2, C2, MGAT5, GSN, KRT9, CFHR1, AKR1A1, LMAN2, HSPB1, F10, FN1, QPCT, H2BC12, PEBP1, ISLR, KRT19, FUCA1, CRYGS, IGFBP7, FTH1, BTD, APOA2, CPN2, SAA1, SERPINF2, PRDX1, UBA1, CFL1, DSP, CTSL, HSP90AB1, SAG, ITIH4, ARSB, ACTBL2, DSC2, VTN, C6, APOA4, PLBD2, F12, SERPINA7, HBG1, B4GAT1, GOLM1, GPLD1, ATP6AP1, ENO2, APOA1, ORM2, PLXDC2, SERPIND1

Column: tvst-13-8-30_s004.xlsx-Sheet1-Unnamed_2
Genes (106): CAPN1, MFAP4, ALDH3A1, EMILIN1, KRT25, SERPINB6, EZR, EEF1G, BLVRB, EPPK1, NAGA, HSPA1A, ANG, KRT80, DPYSL2, HRNR, SH3BGRL, TALDO1, CRYGD, CPXM2, VWA1, DCN, LGALS1, SERPINE2, SERPINB12, ITM2B, SFN, RPS9, AK1, NME2, PIP, ATP1A2, ADH7, TUBB2A, OMD, DSC3, KRT77, KRT84, AKR1B1, ATP1A3, ALAD, PSMA7, CNDP2, HSPA6, SERPINB3, HBG2, RPS20, KRT13, SCUBE2, RAN, GSDMA, NLGN1, EEF1A2, BASP1, SERPINB1, PSME1, GNAT1, RAB10, NTM, CBR1, FBP1, IGFBP4, PRSS1, PLA2G15, KERA, CASP14, TGM3, B2M, DSC1, LDHAL6B, PNP, HPRT1, CALB1, NPEPPS, NID2, HSPA1B, GDI1, EIF4A1, CSTA, CUTA, UCHL1, GSTM3, CALB2, ANK1, LGALS3, KRT71, RPS3, SCUBE1, ST13, CRYGC, PRSS2, RARRES1, CAND1, YWHAE, DNASE2, TUBB2B, WDR1, CA3, PGM1, NQO1, MB, KRT6B, JUP, RIDA, PRDX5, S100A8

Column: tvst-13-8-30_s004.xlsx-Sheet1-Unnamed_3
Genes (205): CHIT1, LMNA, ALDH2, CDH5, RPS18, HABP2, ATP2A1, CRYAB, CANX, H2AC25, AMY1C, MYH6, H2AJ, PCSK2, CPVL, IMPG1, MYH4, KRT27, CD248, SNED1, H2AC19, MYH7, CAP1, XYLT1, TPM1, APOL1, AXL, NRXN1, TFRC, MYH7B, BCAN, C4BPA, CD163, ADA2, FMOD, SOD2, COL3A1, H2AC20, LSAMP, KRT15, F13A1, MYH11, FCN3, HLA-A, CD44, SEMA6D, LOC102723407, ADIPOQ, MYL1, OLFM1, IGLL1, RACK1, GANAB, WFIKKN2, HAPLN3, S100A4, TREM2, LAMC1, ASPH, ARHGDIA, MYH13, PON3, PRCP, RAB5A, THBS1, APMAP, GOT2, KRT73, POTEF, RPN2, C1QTNF3, MMRN2, AEBP1, SEMA3A, RAB5B, H2AC1, CDH13, LCAT, GNAI2, ST6GALNAC2, EPDR1, GLA, CPN1, COL22A1, MAT1A, MYL11, PRSS56, LMAN1, BMP7, COL1A1, PTPRF, NRP1, CADM4, LAMB2, TYMP, KRT7, YBX1, CSF1R, MCAM, MAN2A1, LRP1, CAPG, MAN2A2, BHMT, JCHAIN, CYCS, HS6ST1, TUBA4A, OLFM2, H2AC8, HYOU1, SMPD1, GFAP, MSTN, ACTA1, IMPG2, GLUD1, CSPG4, VWF, MARCKS, RAB5C, AMY1A, NPTX1, TNC, HNRNPA3, RTBDN, CLIC1, FETUB, HGFAC, GBA1, H2AC12, ACO2, ARF1, IGFBP5, APOF, AMY1B, PDIA3, TLN1, TNXB, EXTL2, SLC25A6, MYL6, ST6GALNAC5, FAM20C, PYGM, AMY2B, NME1, COLEC12, COTL1, H2AC6, TRH, SORT1, OMG, H2AC14, RPSA, ALDH6A1, PRSS35, MYH2, HMGCS2, CKM, GLUD2, KRT74, MASP2, TPM2, NCAN, CNTNAP2, VDAC1, LTA4H, VDAC2, MYH8, MYH1, CORO1A, VCAM1, COL2A1, PZP, H2AX, ASS1, LYVE1, PROZ, RBP1, H2AC7, H2AC21, RNASE1, LEFTY2, RPSA2, IL1RAP, IGLL5, NTNG1, SFRP2, DES, SERPINE1, CDC42, MAN1C1, BCHE, MSN, NID1, KRT6C, SBSN, H2AC17, POSTN, MDH2, CADM1, HSPA9, ARF3, PI16
